Paper: PMC9586861
Gene lists read by software from the paper's tables and supplementary files (Rummagene). Names were converted to human gene symbols, whatever the organism studied; row order is not kept.

Column: 43018_2022_439_MOESM5_ESM.xlsx-Fig_3-Unnamed_0
Genes (20): APC, ATM, ATR, BRIP1, CHEK2, EP300, FANCA, HDAC2, KRAS, MAP2K4, NF1, PALB2, PIK3CA, POLE, PTEN, RAD50, RB1, RUNX1, TP53, ZFP36L1

Column: 43018_2022_439_MOESM6_ESM.xlsx-Fig_4A-Gene
Genes (236): ABCA13, ABITRAM, ABL2, ADAM23, ADAMTS17, ADCYAP1, ADGRG1, AHDC1, AHNAK, AJUBA, AK8, ANAPC2, ANKRD28, ANXA2, APOE, ARHGAP24, ARID2, ARID4A, ASH2L, ATP7B, ATRNL1, BLTP1, C1QTNF4, CACNA1B, CARD11, CCDC22, CD163, CDH18, CDS2, CEP164, CEP78, CERS1, CETN2, CFAP47, CHAT, CHRM1, CIMIP4, CLSTN3, COL14A1, COL18A1, COL3A1, COL4A6, COMMD3, CREBBP, CRYBB3, CS, CTNNB1, DENND1B, DNAJB5, DOCK11, DOCK3, DSG1, DYRK3, E2F8, EFCAB8, EFHB, EHMT1, ELAC2, ESR1, EVC, EYA2, FAM193B, FARP1, FERMT1, FGD5, FGFR4, FLNB, FLVCR1, FNDC1, FOSL2, FRMPD3, FSIP1, GABRG3, GALE, GAPDH, GBA2, GCAT, GFER, GIT2, GPC1, GPC3, GPM6B, GPR137B, GPT, GRID2, HAUS8, HEATR5B, HGF, HOMER3, HRAS, HSF1, IGSF1, INPP5J, JPH4, KATNA1, KDM3A, KHDRBS1, KIAA0319L, KIF16B, KLHL25, KLHL28, KMT2C, KPRP, KREMEN1, KRT222, LAMA3, LETM2, LRP1, LRRC14, LTBP2, MAGEB18, MAGEB2, MAN1C1, MAPK8IP3, MCM3, MED14, MED19, MET, MFAP3L, MGAT4C, MLLT3, MRC2, MRI1, MRPL37, MYH11, NAF1, NAV2, NCSTN, NF1, NFKBIZ, NHEJ1, NKD1, NME7, NMUR2, NOS1, NPAS4, NT5C2, NUP155, NWD2, NYAP2, ODC1, OGT, OXR1, PASD1, PCDH18, PCNX1, PCSK7, PDGFRA, PGR, PHKA1, PIK3R1, PKDREJ, PKP3, PLA2G7, PLCG2, PLEK, PNPLA3, POF1B, POLR3A, PRAG1, PRKCG, PRNP, PRPF38B, QSOX2, RAB26, RAE1, RANGRF, RARA, RBM42, RBM5, RELT, RIPK4, RLN3, RNASEL, RNF43, RNGTT, ROS1, RPRD1B, RXFP1, SATL1, SAXO4, SEPTIN9, SFI1, SHANK1, SHB, SIPA1L3, SLC13A4, SLC25A37, SLC25A44, SLC4A4, SLC52A3, SLC5A7, SLITRK2, SMAD4, SORCS3, SPRED2, SPTLC1, ST8SIA1, STAMBPL1, STK17A, SYT14, SYT16, TEX10, TMEM43, TNFRSF13B, TNRC18, TP53, TRA2B, TRAF7, TRAIP, TRDN, TRMT1, TRPC4AP, TRPM6, TSC22D1, TSPYL1, TTC39B, TTLL5, TUBA8, TUT4, TYRO3, UBN1, VAV1, VLDLR, WFDC5, ZAN, ZC3H3, ZC3H7A, ZDHHC17, ZFHX2, ZNF182, ZNF451, ZNF624, ZNF681, ZNF768, ZSWIM8

Column: 43018_2022_439_MOESM6_ESM.xlsx-Fig_4B-Gene_ID_Baseline
Genes (183): ABCB1, ACACA, ACSL4, ACSM2B, ACSS3, ADGRE3, AFAP1L2, AIM2, AKR1A1, ALDH1L2, AMY1B, APEX2, ARHGDIB, ARMH3, ARMS2, ASB14, ATP9A, BACE2, BCAS3, BPNT2, BRAP, BRWD3, C22orf42, CA8, CACNA2D1, CALCRL, CAMK1D, CAMKMT, CASP1, CASR, CASZ1, CCDC158, CDH26, CDK8, CEP350, CEP63, CEP89, CHAF1B, CHD1, CLRN1, CNTNAP2, COCH, COL11A1, COL6A5, CS, CSMD3, CTDSPL, DENND5B, DEPDC1B, DIAPH3, DMXL1, DMXL2, DNAAF6, DNAJC2, DOCK7, DSC3, DSP, EDIL3, ENTPD1, ETS2, FAM117B, FBXO2, FBXO43, FLT1, FREM3, GAS6, GATAD1, GBA3, GLRA2, GOLGA4, GOT1L1, GPALPP1, GPR158, GRIA2, GSC2, GTF2F2, GYS1, HERPUD2, HES5, HMGN3, HNRNPC, HTR2C, INPP5B, INTS2, IPO4, ITIH2, ITPR2, KIF13B, L2HGDH, LMLN, LONP2, LSR, LYSMD1, MCPH1, MICU1, MME, MPHOSPH8, MPP1, MTA1, MTRR, MTUS1, MUSK, MYCBP2, MYO6, NDRG2, NDUFB5, NDUFS1, NEK9, NLK, NRG1, OR52E4, P4HA1, PAPSS1, PARP14, PARP8, PCDHB4, PDZRN4, PIK3C2G, PIKFYVE, PIWIL3, PKHD1, PLCE1, PLK2, PLPP6, PLSCR1, PPARG, PPP1CB, PTCD3, PTGDR, PTPRD, PTPRQ, RAB3C, RAP1GDS1, RAPGEF6, RBM43, RBM45, RGN, RIF1, RIMBP3, RIMS4, RNF180, RPE65, RRM2, RSPH1, RUNX1, SCN1A, SCN5A, SCN9A, SEC24A, SECISBP2L, SEPSECS, SHC2, SLC11A2, SLC13A5, SLC18B1, SLC30A7, SLC38A2, SLC39A8, SPATA31F1, STK33, STK38L, STX18, SUN3, TAOK3, TFAP2D, THYN1, TIAL1, TIAM2, TLL1, TXNRD1, TYW1, UBALD1, USPL1, UVRAG, VAV1, VPS8, VRTN, VSTM5, WTAP, WWC2, XPO5, ZRANB1, ZYG11A

Column: 43018_2022_439_MOESM6_ESM.xlsx-Fig_4B-Gene_ID_Progression
Genes (211): ACSM2B, ADAM9, ADGRA3, ADGRE3, AFAP1L2, AIM2, ANLN, AP2B1, APOH, ARFGEF1, ARHGAP10, ARHGAP40, ARHGEF2, ATP8B3, BACE2, BICDL1, BPNT2, BRAP, BRINP2, BRWD3, BZW2, CACNA2D1, CACNB2, CAMK1D, CAMKMT, CAPN2, CARF, CASP1, CASP5, CD2AP, CD3G, CDH1, CDK8, CELSR3, CENPB, CEP63, CFAP57, CHAF1B, CHD9, CNTNAP2, COL11A1, COL6A5, CRTC3, CTH, CWF19L2, DAZL, DBR1, DCUN1D4, DENND5B, DEPDC1B, DNAAF2, DNAI1, EAF1, ECE1, EHMT1, EMP1, ENTPD1, EPHA7, ETS2, FAM114A2, FAM204A, FBXO2, FHIT, FMNL1, FNTA, FOLH1, FSD1L, GALNT2, GART, GAS6, GBA3, GBP3, GLG1, GLRA2, GRK4, GSC2, GTF2F2, HERPUD2, HLTF, HMGB1, HNRNPC, HTR2C, IDH1, IGF2R, INTS2, IPO4, IRX4, KCNH5, KLHL13, KMT2C, LARS2, LCMT1, LONP2, LRP1B, MALT1, MAN1A1, MINDY3, MLLT3, MMRN1, MTA1, MYCBP2, MYO5B, NDRG2, NDUFS1, NEK9, NFATC1, NGLY1, NLRP9, NOX3, NT5M, NUP188, OR10X1, PAPSS1, PBX2, PCDHGB3, PDE10A, PDS5A, PHKB, PIEZO2, PLEKHH3, PLPP6, PNLIPRP2, POLDIP2, POTEM, POU3F1, PPFIA1, PPM1D, PPP1CB, PPP1R3E, PSMD5, PSTPIP1, PTGDR, PTPRD, RAB3C, RAE1, RALGAPB, RAPGEF6, RB1, RBM26, RBM45, RIF1, RIGI, RIOK1, RNF43, RRM2, RYR2, SCN5A, SCN9A, SDC3, SEMA3A, SKAP2, SLC10A2, SLC13A5, SLC16A1, SLC24A1, SLC25A24, SLC30A7, SLC30A8, SLC37A1, SLC39A8, SLC8A3, SMG1, SNRPA1, SNX9, SPATA31F1, SPINK1, SPINK5, STAB2, STK33, STRN, STX18, SUN3, SYCP1, SYCP2, SYNE1, TBC1D12, TBCK, TBX2, THYN1, TIAM2, TIPARP, TM6SF1, TMEM209, TOX, TP53BP2, TPH1, TPTE, TRAF6, TRIP4, TTLL5, TXNRD1, TYR, TYW1, UACA, UBALD1, UBR2, UCHL3, ULK4, USPL1, UVRAG, VAV1, VRTN, VSTM5, WDFY3, WDR54, XPO5, ZC3H12A, ZC3HAV1, ZNF839, ZPBP, ZYG11A

Column: 43018_2022_439_MOESM6_ESM.xlsx-Fig_4C-In_Stanford_HRD_Gene_List
Genes (9): ATM, CHEK2, FANCA, FANCC, FANCD2, FANCL, PALB2, PTEN, RAD50

Column: 43018_2022_439_MOESM6_ESM.xlsx-Fig_4D-Hugo_Gene
Genes (132): ABL2, ADGRB1, ADGRE3, ADGRG2, AHDC1, AKAP13, ALPP, ANKAR, AOC3, APOB, ASAP1, ASNSD1, ASPH, ATG9B, ATP1A4, ATP2B1, BICDL1, C6orf136, CACNA1B, CACNA1E, CACUL1, CADPS2, CAMKK2, CANT1, CCNB3, CCT8L2, CDH19, CEACAM5, CLSTN2, CNGB3, CNOT3, CNP, COG7, CORIN, CTNNA2, DIAPH2, DKK1, DNAI2, ECE2, EIF6, ESR1, FAT1, FERMT1, FGFR4, GC, GFER, GNL1, GOLGA8S, GPM6B, GRHL3, GRINA, H4C6, HAX1, HERC1, HK3, HNRNPH1, IFNGR1, INTS5, INTU, IRGM, ITGA9, KREMEN2, KRI1, KRT18, KRT79, MAGI2, MDM4, MECP2, MLLT6, MMP28, MUCL3, MYBL2, MYH11, NBEAL1, NDUFV2, NEB, NEO1, NID2, NME7, NOS1, NPLOC4, NRXN1, OBSCN, OR4C3, PALD1, PALLD, PASD1, PCDHB7, PDLIM5, PHYHD1, PLPPR4, PPARG, PRDM16, PRKAA1, PRKACB, PRKAR1B, PRKDC, PTPN5, PTPRQ, PTX3, RLN3, RTN4, RYR1, SETBP1, SIAH1, SLC12A2, SLC7A13, SLC8B1, SLCO5A1, SNX13, TADA2A, TBL1X, TCTN2, TDP1, TECTA, TMEM151B, TOM1L2, TRIM3, TRPM5, TTC17, UNC93A, VAV1, VGLL4, XPC, YTHDF3, ZNF106, ZNF154, ZNF169, ZNF394, ZNF624, ZNF625, ZXDA

Column: 43018_2022_439_MOESM9_ESM.xlsx-ExtData_Fig3-Hugo_Gene
Genes (95): ABCA12, ACACA, ADPRHL1, AGO2, AICDA, AP3B2, ATP8B4, BAG6, BDKRB1, BRINP1, BRWD1, CALD1, CCDC159, CDK5R2, CELSR1, CFAP47, CHEK2, COL14A1, COQ6, CTSC, CYP4F12, DHH, DNAH3, EPRS1, F13A1, FAM110B, FAM193B, GALE, GAS6, GRIN2C, IGFBP1, INF2, JAK1, KCNA3, KRAS, KRTAP12-4, LIG4, LIPH, LRRN4CL, MAGEC1, MALRD1, MAN2A1, MSANTD4, MSX1, MYD88, NF1, NFE2L2, NME4, NYAP2, OGDH, OR51Q1, OR9G4, PANX3, PCDH11X, PCDH15, PCSK7, POF1B, PPP1R9B, PXDNL, RDH12, ROCK1, SATL1, SCN11A, SCN2A, SERINC4, SGMS2, SH3D19, SH3GL3, SH3PXD2A, SLC18A3, SLC40A1, SMIM13, SPDEF, ST8SIA1, STEAP2, STMND1, TAS2R4, TCTN2, TENM3, TMEM132C, TNFSF4, TNK2, TOGARAM1, TRPM7, TTC39B, TUBA3C, USP19, VNN2, VWF, WDR24, WDR49, WWC3, ZFP36L1, ZHX2, ZNF768
